Paper: PMC12596290
Gene lists read by software from the paper's tables and supplementary files (Rummagene). Names were converted to human gene symbols, whatever the organism studied; row order is not kept.

Column: cwaf054.nxml-Table_1-Gene_name
Genes (15): ALG1, ALG11, ALG13, ALG14, ALG2, ALG3, ALG6, ALG8, ALG9, DOLK, DPAGT1, DPM1, DPM2, MPDU1, RFT1
